Source: Rummagene, which extracts columns of genes from supplementary tables. Genes are given as human symbols even where the study used another organism, and not in the table's order.

Genes (9): CD24, CD34, CD44, ITGB1, PCNA, PECAM1, PTPRC, THY1, VCAM1
Column: KADI_A_2072446_SM1281.docx-0-Antibody
Caption: Supplemental Material  Click here for additional data file

Genes (7): CD24, CD44, ITGB1, PECAM1, PTPRC, THY1, VCAM1
Column: KADI_A_2072446_SM1281.docx-2-Markers
Caption: Supplemental Material  Click here for additional data file

Paper: PMC9116422
